Paper: PMC7953133
Gene lists read by software from the paper's tables and supplementary files (Rummagene). Names were converted to human gene symbols, whatever the organism studied; row order is not kept.

Column: fpsyt-12-638651.nxml--Statement
Caption: in 5 items (9.4%), disagreement in 2 (3.8%), and no consensus in 1 (1.9%); **Table 4**  Section III—Diagnostic criteria for depression in Alzheimer's disease and other dementiasS19S20S21S22S23S24S25S26
Genes (7): RPS23, RPS21, RPS24, RPS26, RPS19, RPS20, RPS25
